Paper: PMC10779870
Source: Rummagene, which extracts columns of genes from supplementary tables. Genes are given as human symbols even where the study used another organism, and not in the table's order.

Column: molecules-29-00061.nxml--Node_1; molecules-29-00061.nxml--Node_2
Caption: RHOA and IRS1, RHOA and FOXO1, RHOA and PDK2, and EIF4B and all proteins (**Table 3**)  This table displays interaction scores of proteins in the PI3K-AKT signaling pathwayPDK2IRS1FOXO1EIF4BRHOA
Genes (5): RHOA IRS1 PDK2 EIF4B FOXO1
